Source: Rummagene, which extracts columns of genes from supplementary tables. Genes are given as human symbols even where the study used another organism, and not in the table's order.

Genes (5): SMN1, HTT, MTR, ARSD, DMD
Column: main.nxml-Table_1-Unnamed_0

Paper: PMC10824686
